Paper: PMC5711528
Source: Rummagene, which extracts columns of genes from supplementary tables. Genes are given as human symbols even where the study used another organism, and not in the table's order.

Column: ART-69-2259-s001.docx-0-Gene
Caption: loci identified in genome‐wide association studies (GWAS) confer only minor changes in disease risk **1**  Supplementary Table 1Supplementary Table 2Supplementary Table 3  Click here for additional data file
Genes (37): SLC15A4 IL12A SOCS1 MSH5 ITGAM SH2B3 ARID5B CSK JAZF1 TLR7 IRF7 NMNAT2 IRF8 TASL BLK AFF1 TREX1 RASGRP3 BANK1 XKR6 PRPS2 NCF2 IL10 PRKCB STAT4 IKZF3 DHCR7 TYK2 PDHX CD80 IFIH1 IKZF1 ETS1 LYN TCF7 IRF5 IKZF2

Column: ART-69-2259-s001.docx-1-Gene
Genes (25): RAD51B IRAK1 C4B WDFY4 TNFSF4 UBE2L3 PTPN22 TET3 ATG5 FCGR2A DNASE1 FCGR2B C1R CR2 PPP2CA C4A ATG16L2 BLTP3A PRDM1 ELF1 PLD2 TNIP1 TNFAIP3 DRAM1 SLC15A4

Column: ART-69-2259.nxml--Metabolic_pathway_gene
Caption: loci identified in genome‐wide association studies (GWAS) confer only minor changes in disease risk **1**  Metabolic pathways affected by systemic lupus erythematosus susceptibility genesaAdipogenesisARID5BbCXorf21STAT4bIL12ACD80ApoptosisTNFSF4ELF1Autophagy/mTORTNIP1cIRAK1bmiR146aATG5bUHRF1BP1WDFY4bATG16L2PLD2PRDM1PTPN22bRAD51BbTET3DRAM1TNFAIP3b, cPPP2CAUBE2L3SLC15A4Clearance of cell death debrisC1QFCGR2BbFCGR2AbCR2C1RC4BC4ADNASE1
Genes (32): IRF7 CSK IRF5 IRF8 MSH5 TYK2 RASGRP3 AFF1 IFIH1 SOCS1 TREX1 PRPS2 TLR7 XKR6 ITGAM IKZF1 PDHX IKZF3 IL10 IKZF2 SH2B3 LYN BANK1 NCF2 ETS1 PRKCB DHCR7 JAZF1 BLK SLC15A4 TCF7 NMNAT2

Column: ART-69-2259.nxml--Metabolic_pathway_gene_1
Genes (30): C1R DRAM1 ARID5B DNASE1 BLTP3A WDFY4 IRAK1 RAD51B C4A SLC15A4 CR2 PPP2CA PRDM1 IL12A C4B TASL UBE2L3 TET3 TNFAIP3 FCGR2A PLD2 FCGR2B ATG5 PTPN22 ELF1 TNIP1 CD80 TNFSF4 ATG16L2 STAT4
